Paper: PMC9198349 (part 2 of 2)
Source: Rummagene, which extracts columns of genes from supplementary tables. Genes are given as human symbols even where the study used another organism, and not in the table's order.

Column: CAC2-42-572-s003.xlsx-Supplementary_Table6-Supplementary_Table_S6_Cluster_marker_genes_in_the_2_responder_samples
Caption: Supporting Information  Click here for additional data file
Genes (677): A2M ABL2 ACKR1 ACTB ACTG1 ADAMTS1 ADAMTS9 ADIRF ADM AEBP1 AGR2 AIF1 AKAP1 AKAP12 ANXA1 ANXA2 ANXA5 APOD APP APRT AQP1 AREG ARF4 ARGLU1 ARHGDIB ARID5B ARL6IP1 ARL6IP4 ARLN ARPC1B ARPC2 ARPC3 ASAH1 ATF3 ATF4 ATOX1 ATP1A1 ATP5F1D ATP5F1E ATP5MC1 ATP5MC2 ATP5MG ATP5MJ ATP5MK ATP5PF ATP5PO ATP6V0B ATP6V0E1 ATP6V1F B2M BAG3 BBLN BEX3 BGN BSG BST2 BTF3 BTG1 BTG2 C11orf96 C12orf57 C19orf33 C1QA C1R C1S C1orf162 C3 C5AR1 C7 CACYBP CALD1 CALM1 CALM2 CALR CAP1 CAPZB CAST CAV1 CAVIN1 CBX3 CCDC80 CCL5 CCN1 CCN2 CCNL1 CD37 CD3D CD44 CD52 CD55 CD59 CD63 CD74 CD81 CD9 CD99 CDC42 CDKN1A CEBPB CEBPD CFD CFL1 CHCHD2 CIRBP CITED2 CLDN5 CLIC1 CLK1 CLU CMTM6 CNN3 COL18A1 COL1A1 COL1A2 COL3A1 COL4A1 COL4A2 COL6A1 COL6A2 COL6A3 COPE COTL1 COX17 COX6B1 COX7B COX8A COXFA4 COXFA4L3 CREM CRIP1 CRIP2 CRISPLD2 CRYAB CSNK1A1 CST3 CSTA CSTB CTNNB1 CTSB CTSD CTSK CTSS CTSZ CUTA CXCL13 CXCL14 CXCL2 CXCL8 CXCR4 CYBA CYSTM1 DAB2 DBI DCN DDIT4 DDX21 DDX24 DDX3X DDX5 DEPP1 DNAJA1 DNAJA4 DNAJB1 DNAJB11 DNAJB12 DNAJB6 DPT DSTN DUSP1 DUSP11 DYNC1I2 EDF1 EEF1A1 EEF1D EEF2 EGR1 EID1 EIF1 EIF2S2 EIF3J EIF3K EIF4A1 EIF4A2 EIF5A EIF5B ELN ELOB EMP1 EMP3 ENO1 EPAS1 EPB41L2 ERGIC3 ETS2 EZR FABP5 FAM133B FAM241A FAU FBLN1 FBN1 FCER1G FCGBP FCGR2A FCN1 FILIP1L FKBP11 FKBP1A FKBP2 FN1 FOS FOSB FOSL2 FSTL1 FTH1 FTL FXYD1 FXYD3 G0S2 GABARAPL2 GADD45A GADD45B GADD45G GAPDH GARRE1 GEM GLUL GNAS GNG11 GNG5 GPR183 GPX2 GPX3 GPX4 GRN GSN GSTP1 GUK1 H2AZ1 H3-3A H3-3B H4C3 HCST HERPUD1 HES1 HILPDA HINT1 HLA-A HLA-B HLA-C HLA-DMA HLA-DPA1 HLA-DPB1 HLA-DQA1 HLA-DQA2 HLA-DQB1 HLA-DRA HLA-DRB1 HLA-DRB5 HLA-E HMGB1 HMGB2 HNRNPH1 HNRNPK HNRNPM HSP90AA1 HSP90AB1 HSP90B1 HSPA1A HSPA1B HSPA5 HSPA6 HSPA8 HSPB1 HSPD1 HSPE1 HSPG2 HSPH1 ICAM1 ID2 ID3 IER2 IER3 IER5 IFI27 IFI27L2 IFI30 IFI6 IFITM1 IFITM2 IFITM3 IFT25 IGF1 IGFBP4 IGFBP5 IGFBP6 IGFBP7 IL32 INSIG1 INSR IRF1 ISG15 ISG20 ITGB1 ITM2B JCHAIN JUN JUNB JUND KLF4 KLF6 KRT18 KRT19 KRT8 KTN1 LAPTM4A LAPTM5 LCN2 LDHA LDHB LGALS1 LGALS12 LGALS3 LGALS3BP LGALS4 LHFPL6 LIMA1 LITAF LMNA LRP1 LRRFIP1 LSP1 LST1 LUM LY6E LYZ MACROH2A1 MAFB MAFF MAP1LC3B MCL1 METAP2 MFAP4 MFAP5 MGAT1 MGP MIDN MIF MMP2 MORF4L1 MORF4L2 MS4A6A MT-ATP6 MT-CO1 MT-CO2 MT-CO3 MT-CYB MT-ND1 MT-ND2 MT-ND3 MT-ND4 MT-ND5 MT1E MT1X MT2A MXD1 MYADM MYH9 MYL12A MYL12B MYL6 MYL9 MZB1 NAMPT NBL1 NCOA7 NDNF NDRG1 NDUFA11 NDUFA13 NDUFB1 NDUFB11 NDUFB2 NDUFB7 NDUFS5 NDUFS6 NENF NEXN NFIA NFIB NFKBIA NFKBIZ NNMT NOP53 NPC2 NPM1 NR4A1 NUCKS1 NUCLEOLIN NUPR1 OAZ1 OGN OLFML3 PA2G4 PABPC1 PABPC4 PCBP1 PCBP2 PCOLCE PDGFRA PDLIM1 PEBP1 PECAM1 PFDN5 PFN1 PGC PGK1 PHGR1 PHLDA1 PI16 PLA2G2A PLAC9 PLAUR PLIN2 PLPP3 PLVAP PMP22 PNRC1 POLR2L POMP PPDPF PPIA PPIB PPP1CB PRDX1 PRDX5 PRDX6 PSAP PSMA7 PSME2 PTGDS PTMA PTMS PTPRC RABAC1 RAC1 RACK1 RAMP2 RARRES1 RARRES2 RDX REG4 REL RGCC RGS1 RGS10 RGS11 RGS2 RGS21 RGS22 RHOA RHOB RHOC RNASET2 RND3 RNF145 RNF213 RPL10 RPL10A RPL11 RPL12 RPL13 RPL13A RPL15 RPL17 RPL18 RPL18A RPL19 RPL21 RPL22 RPL23 RPL23A RPL26 RPL27 RPL27A RPL28 RPL29 RPL3 RPL30 RPL31 RPL32 RPL34 RPL35 RPL35A RPL36 RPL36A RPL36AL RPL37 RPL37A RPL38 RPL39 RPL41 RPL5 RPL6 RPL7 RPL8 RPL9 RPLP0 RPLP1 RPLP2 RPS10 RPS11 RPS12 RPS13 RPS14 RPS15 RPS15A RPS17 RPS18 RPS19 RPS2 RPS20 RPS21 RPS23 RPS24 RPS25 RPS27 RPS27A RPS28 RPS29 RPS3 RPS3A RPS4X RPS5 RPS6 RPS8 RPS9 RPSA RRBP1 RSRC2 RTN4 S100A10 S100A11 S100A13 S100A4 S100A6 S100A8 S100A9 S100P SAMSN1 SAP18 SARAF SAT1 SDCBP SDCBP2 SEC61B SEC61G SEC62 SELENOK SELENOM SELENOP SELENOS SELENOW SEM1 SERBP1 SERF2 SERP1 SERPINA1 SERPINB1 SERPINE1 SERPINF1 SERPING1 SERTAD1 SET SFRP2 SH3BGRL3 SKP1 SLC25A5 SLC25A6 SLC2A3 SLC38A2 SNRPD2 SOCS3 SOD1 SOD2 SOD3 SOX4 SPARC SPARCL1 SPCS1 SPCS2 SPINK1 SPINK4 SPON2 SPRY1 SPTBN1 SQSTM1 SRGN SRP14 SRRM2 SRSF11 SRSF5 SSR3 SSR4 STC1 STOM SUB1 SYAP1 TAF1D TAGLN TAGLN2 TBCA TCEAL4 TCEAL9 TCF4 TFF1 TFF3 THBS1 THY1 TIMP1 TIMP2 TIMP3 TM4SF1 TMA7 TMED2 TMEM176A TMEM176B TMEM258 TMEM59 TMSB10 TMSB4X TNFAIP3 TNXB TOMM7 TPI1 TPM1 TPM2 TPM3 TPM4 TPT1 TRA2B TSC22D1 TSPAN8 TSPYL2 TUBB TUBB4B TXN TXNIP TYMP TYROBP UBA52 UBB UBC UBL5 UGDH UPP1 UQCRB USP53 VAMP5 VAMP8 VCAN VIM VMP1 VWF WSB1 WTAP XBP1 YBX1 YBX3 YWHAE ZBTB20 ZC3H15 ZFAND2A ZFAND5 ZFP36 ZFP36L1 ZFP36L2

Column: CAC2-42-572-s003.xlsx-Supplementary_Table7-Unnamed_3
Caption: Supporting Information  Click here for additional data file
Genes (124): AGK AGPAT1 AGPAT2 AGPAT3 AGPAT4 AGPAT5 AKR1A1 AKR1B1 AKR1B10 ALDH1B1 ALDH2 ALDH3A2 ALDH7A1 ALDH9A1 ANPEP CA1 CA12 CA13 CA14 CA2 CA3 CA4 CA5A CA5B CA6 CA7 CA8 CA9 CEL CHAC1 CHAC2 CPS1 DGAT1 DGAT2 DGKA DGKB DGKD DGKE DGKG DGKH DGKI DGKK DGKQ DGKZ G6PD GCLC GCLM GGCT GGT1 GGT5 GGT6 GGT7 GK GK2 GLA GLUD1 GLUD2 GLUL GLYCTK GPAM GPAT2 GPX1 GPX2 GPX3 GPX4 GPX5 GPX6 GPX7 GPX8 GSR GSS GSTA1 GSTA2 GSTA3 GSTA4 GSTA5 GSTK1 GSTM1 GSTM2 GSTM3 GSTM4 GSTM5 GSTO1 GSTO2 GSTP1 GSTT2 GSTT2B HPGDS IDH1 IDH2 LAP3 LCLAT1 LIPC LIPF LIPG LPIN1 LPIN2 LPIN3 LPL MBOAT1 MBOAT2 MGLL MGST1 MGST2 MGST3 MOGAT1 MOGAT2 MOGAT3 NAT8 ODC1 OPLAH PGD PNLIP PNLIPRP1 PNLIPRP2 PNLIPRP3 PNPLA2 PNPLA3 RRM1 RRM2 RRM2B SMS SRM TXNDC12
